Gene lists read by software from the paper's tables and supplementary files (Rummagene). Names were converted to human gene symbols, whatever the organism studied; row order is not kept.

Genes (20): ATG16L2 FOS CXCR4 TP53INP2 ATG9B CASP8 NRG1 HSPB8 CASP3 VAMP7 BIRC5 BNIP3 NCKAP1 BNIP3L GRID1 CAPN10 APOL1 MAPK8IP1 EGFR IFNG
Column: medi-104-e45211.nxml-Table_3-mRNA

Genes (15): ATG7 VIM VPS37A AMBRA1 RUNX2 UVRAG PIK3R4 JAK2 MTOR RHEB NEK7 TOMM40 TRAP1 MFN2 PRKAA1
Column: medi-104-e45211.nxml-Table_5-Target_mRNA

Paper: PMC12517949
